Paper: PMC7769460
Gene lists read by software from the paper's tables and supplementary files (Rummagene). Names were converted to human gene symbols, whatever the organism studied; row order is not kept.

Column: pone.0243715.s001.xlsx-Upregulated_Genes_1_5_FC-EnsemblGene
Caption: targets were found to be significantly upregulated and 286 targets found to be significantly (**S1 Data**)  List of differentially expressed genes following siRNA knockdown of TLR4 in SKOV-3 cells.(XLSX)  Click here for additional data file
Genes (157): ERRFI1, ZNF850, OR2T4, KNSTRN, GH1, MET, LTF, MALT1, CLDN1, AKIRIN1, MARCHF4, OTULINL, PPFIA3, CITED4, TMEM43, ZNF471, MAGOH, FAM110C, CELF4, FBLL1, DPYSL3, PPIF, BCL2L12, VKORC1L1, GJC3, KRTAP9-6, KIF14, CCNB1, KRTAP4-11, ZNF714, EMP1, MPO, NME9, DDX39A, CHRNA6, KRT18, LIMA1, EPCAM, RGS10, PDCD1LG2, OXTR, PODXL, INA, TRIM22, ARL13B, RASA3, TRAM2, EFR3B, CYRIB, IL17RE, LAMB3, FXYD5, IFNA13, KIF23, PVALB, PRR11, NT5E, VMA22, CCNB2, CRK, HSPB6, RFK, CALB1, CCBE1, SCEL, SLC5A5, TAS2R9, FOXQ1, CDH3, EVPLL, NETO2, TMEM240, CLCNKA, SIRPG, TMEM238, ZNF682, ISX, PLK1, PRKX, CRACR2A, MRGBP, CALU, ITGA6, BOD1, SOX9, KRT33A, LYAR, MYCT1, NDC80, AREG, CKAP2L, SLC7A5, PCOLCE2, FAM9A, TP53I13, LMOD2, PEAK3, PHKG1, CDC20, ORC6, ARHGAP11A, HBEGF, SFN, DBF4, LAMC2, BIK, PLAUR, CAPN15, F7, CADM3, SYDE1, TGFA, CENPK, NSMF, KRT16, ADIPOQ, PEAR1, SIPA1L3, DUSP5, CLDN9, NOLC1, SH2B3, FOSL1, SMURF2, LCE2C, RILP, CKS2, USHBP1, TFRC, ESYT2, SERPINB5, COX7A1, GJB3, ZSWIM9, GPRC5B, TRIB2, TGM2, SEMA7A, SNRPD1, RADIL, MFAP5, F3, NDUFS3, C1orf146, SPANXN3, MGAM2, PRIMPOL, CLPSL2, HTR3E, FGF5, CES4A, MYEOV, NMUR2, P2RY2, FAM24A, CD44, SPAG5

Column: pone.0243715.s001.xlsx-Downregulated_Genes_1_5_FC-EnsemblGene
Genes (268): C5AR1, GASK1B, TNFRSF9, IL13RA1, LATS1, CXXC5, ABHD4, HKDC1, PLAGL1, PLAC8, PTPRK, ARID5B, HSPB1, EYA4, SLC9A7, AKR1B1, PTGIS, UBQLN2, LITAF, TP53INP1, H3-5, JUND, HIPK1, INSIG1, BICC1, H2AC21, KRT81, PRAMEF25, ELF1, ERVV-2, GFRA1, GABARAP, SMARCA1, LYZL1, CBLB, MECOM, PARP8, NEK7, SAMHD1, EDIL3, RWDD2B, ID4, BLTP2, SCD, MYL12A, SLFN5, RAB27B, ABCC3, ZNF451, IRAK1BP1, JMY, NEK9, CRISP2, PCMTD1, TCEAL8, ZNF737, ULBP1, CFDP1, CELA2B, KLHL24, FRK, H2BC15, ZNF701, GAGE1, CDK19, SYT15, PAH, HSF2, XPR1, CALCOCO1, TRIM37, WDR31, ZGPAT, HOOK3, ZNF83, C3, OR7E24, DENND5B, MMP13, CDH6, COL1A1, PAPSS1, HSD17B4, STXBP5, FADS1, UBL3, OPN1LW, TNFSF10, IDO1, C6orf62, PIK3R1, KRTAP9-3, VDAC1, COL12A1, POPDC1, PTBP3, GDAP2, ZWILCH, HLA-DRA, MTSS1, SRGN, IRGM, CYP51A1, TFPI, COL1A2, HLA-B, PRPF38A, PGGT1B, ELL2, ID1, KRT5, TRIM2, FN1, PANK3, PLXDC2, ACAT2, PIK3CB, OCLN, ROS1, SPTLC3, PROS1, ELMOD2, NFKBIZ, CCDC175, TRIM6, PPP1R3F, GBP5, KRTAP1-5, OR2T2, HAVCR1, ZNF532, CARD6, KIT, BLOC1S6, OR6Y1, SLC35D2, OR5B2, SLC4A4, IFNGR1, HBP1, TMED10, TCEAL9, AIM2, HIVEP2, IGFN1, MED29, LYRM9, APOC1, LRRCC1, CD164, ATRX, HMGCS1, BRWD3, TPCN1, MTX2, RAB5B, BACH1, CAPN13, KIR3DL2, GBE1, ERBB2, IDH1, ZNF736, GNG5B, APBB1IP, OR8B8, PLEKHF1, OR2K2, CBX5, CITED2, B4GALT6, SMIM14, ADAM17, ZC3H11A, SC5D, CHD9, ATP6V0D1, TACSTD2, TMT1B, ZNF608, SAT1, OR5I1, PNRC1, CHD3, BMPR2, OR51A4, SLPI, PDZK1, HIPK3, GNPDA2, MBNL2, GMFB, DCLK1, GPX5, STARD4, MSMO1, AP3M1, GLIPR2, TRPC4, RAD51, WDFY1, CASP3, SNX27, HOXB9, ARID4A, ZNF430, RBMS3, PRR23A, RUNX2, ZNF548, ADIPOR1, SFT2D2, EPB41L4A, RASA4B, STAT1, PDCD4, TFDP2, OR56A1, GPRIN3, SQSTM1, SESTD1, NRP1, ID3, SLC60A2, ERG28, CD109, OR2T1, FZD6, ATOSA, QPRT, IMPA2, ZC4H2, UFM1, DCUN1D3, H2AC20, SCN2A, PI4K2B, TAF12, TRIM49B, PEG10, PTAR1, ITGB3, BAG2, SOX4, ADAMTS5, ACTBL2, AMTN, ANXA4, PDS5B, HSBP1, CUL2, OR4F17, FPR3, DHRS2, TNIK, SMARCA5, FDFT1, LRIG3, KITLG, MLLT11, UGT2B7, OMA1, LGALS13, ATP5MC3, TRIM5, OR2B2, FTL, ADGRG1
